Paper: PMC9057585
Source: Rummagene, which extracts columns of genes from supplementary tables. Genes are given as human symbols even where the study used another organism, and not in the table's order.

Column: jci-132-152383-s138.xlsx-SUMO2_Sites-Unnamed_23
Caption: Supplemental table 4
Genes (127): ABCE1 ADNP ADNP2 ATAD2 ATF3 BAG2 BARD1 BMS1 C3orf38 CCAR1 CDC5L CENPQ CHD4 CHMP4B DDX39A DHX9 DKC1 DNTTIP2 DRC2 DST DYNLL1 EHMT1 ESRRA EXOSC10 GAPDH GLRX3 GLYR1 H2AC20 H2AC6 HEATR1 HMBOX1 HNRNPA0 HNRNPC HNRNPM HSF1 HSF2 HSPA8 HSPB1 IFI16 ITGB1 KANSL2 KDM1A KRR1 LMNA LMNB1 MACROH2A1 MAGEA4 MBD4 MIDEAS MORC3 MPHOSPH10 MSH6 MYC MYO9B NCOR1 NFAT5 NFIL3 NHP2 NIFK NKRF NOL11 NOP58 NPM1 NSMCE2 NUCLEOLIN PCNA PDS5B PLPPR3 PML POGZ POLR3B POLR3D PRIM2 PSMD11 RALY RANGAP1 RBM12B RBM14 RBM22 RLF RPL13 RPL35A RPL8 RPS15 RSF1 RUVBL2 SAFB2 SART1 SEPTIN4 SERBP1 SF3B1 SMARCE1 SMC3 SMCHD1 SNIP1 SNRNP200 SP100 STMN2 SUMO1 SUMO2 SUMO3 TCOF1 TOP2A TRIM24 TRIM33 TRRAP TSTD2 UBA2 UBE2I UHRF1 UTP18 UTP20 WAPL WDR5 WDR75 WIZ ZBTB6 ZC3H11A ZHX1 ZMYM3 ZNF106 ZNF148 ZNF280C ZNF451 ZNF711 ZNF800 ZNHIT6

Column: jci-132-152383-s138.xlsx-TMT_SUMO2_Sites-Unnamed_24
Caption: Supplemental table 4
Genes (38): AANAT BRD8 C3orf38 CHD4 DKC1 EXOSC10 GTF2I HNRNPC MBD1 MORC3 NIFK NOP58 PCNA PML POLR3D RLF RSF1 SAFB SAP130 SART1 SMC2 SMCHD1 SUMO2 TCOF1 TOP2A TRIM24 TRIM33 UBE2I WIZ ZBTB2 ZHX1 ZMYM4 ZMYND8 ZNF106 ZNF280C ZNF451 ZNF644 ZNF875

Column: jci-132-152383-s137.xlsx-Tabelle1-Supplemental_Table_3
Caption: Supplemental table 3
Genes (193): A2ML1 ABAT ACOT9 AFF1 AHNAK2 ALKBH2 APOBEC3H APOL3 APOL6 ATF7IP BATF2 BST2 C2CD4C C9orf57 CACNA1A CAD CASP10 CASP7 CD68 CD70 CDKN2B CEACAM1 CHST11 CHST7 CIMAP1D CLCN4 CLEC7A CMPK2 COL9A2 CX3CR1 CYP1A1 CYS1 CYSLTR1 DBNDD1 DEPP1 DEPTOR DHRS2 DKK1 DNMT3A DTX3L E2F1 E2F2 EIF2AK2 EPS8L2 EPSTI1 ETV6 FANCA FANCB FBXO6 FHOD3 FNDC1 FPR1 FZD2 GABARAPL1 GALNT9 GBGT1 GINS2 GPR137B GPRIN3 HELZ2 HEMGN HLA-B HLA-C HTR3A ID2 IFI35 IFI6 IFIH1 IFIT2 IFIT5 IRF4 IRF9 ISG15 ISG20 JUN KCNH4 KCNMB2 KLRD1 LAMP3 LBH LGALS1 LGALS3BP LGALS9 LITAF LMTK3 LOC400499 LRCH2 LRRC14B LRRC25 LYAR LZTS1 MAML2 MARCKS MCM4 MCM6 MFAP5 MOV10 MOXD1 MVP MYB MYBL1 MYD88 NCF2 NGFR NMI NR1D1 OAS1 OAS2 OLR1 PAPLN PARP10 PARP12 PARP14 PARP9 PATL2 PDLIM1 PDZRN4 PECAM1 PIGG PILRA PLEKHA4 PLEKHO1 PML PRDM15 PRKAR1A RASGEF1B RASSF6 REC8 RGCC RGS9 RIGI RNF213 RYK SAMD9 SAMD9L SAT1 SCARB2 SH2D5 SHC2 SHFL SIDT1 SLC16A3 SLC4A10 SLC4A3 SMTNL1 SORT1 SP100 SP110 SPATS2L SPHK1 SPMAP2 SSTR3 STAT1 STAT2 SYT16 TCL1A TDRD7 THEMIS2 TJP3 TLR7 TMCC3 TMEM52B TNFAIP2 TNFSF10 TPGS1 TRAFD1 TRIM21 TRIM22 TRIM25 TRIM5 TUBB3 TXNIP TYMP UBA7 UBE2L6 UNC13B UNG VSIR WDR76 WNK2 XIRP1 ZFP36 ZNF140 ZNF253 ZNF260 ZNF274 ZNF562 ZNF732 ZNF790 ZNF84 ZNF844 ZNF846 ZSCAN5A
